Paper: PMC6542032
Gene lists read by software from the paper's tables and supplementary files (Rummagene). Names were converted to human gene symbols, whatever the organism studied; row order is not kept.

Column: 12014_2019_9243_MOESM1_ESM.xlsx-S1-Unnamed_3
Caption: our peptidomic study, 25 proteins were also found in the IA SF proteome (Fig. **1**)  Additional file 1. Table S1: Complete protein group report for proteomics. Table S2: Complete peptide report for proteomics. Table S3: Complete spectra search output for peptidomics. Table S4: Complete list of significantly dysregulated human proteins identified in inflammatory arthritis synovial fluid relative to control synovial fluid. Table S5: Complete list of significantly dysregulated human proteins identified in rheumatoid synovial fluid relative to psoriatic arthritis synovial fluid. Table S6: Functional pathways and regulatory networks associated with significantly dysregulated proteins in IA SF. Table S7: Complete list of significantly dysregulated human peptides identified in inflammatory arthritis synovial fluid relative to control synovial fluid. Table S8: Complete list of significantly dysregulated human peptides identified in rheumatoid synovial fluid relative to psoriatic arthritis synovial fluid. Table S9: Complete list of all predicted antimicrobial peptides in inflammatory arthritis synovial fluid
Genes (307): A1BG, A2M, ABCC2, ABI3BP, ACAN, AFM, AGT, AHSG, AK1, AKR1A1, ALDH1A1, ALDOA, AMBP, ANXA1, ANXA5, APCS, APOA1, APOA2, APOA4, APOB, APOC1, APOC2, APOC3, APOD, APOE, APOF, APOH, APOL1, APOM, APRT, ATAD2, ATRN, AZGP1, AZU1, B2M, BCHE, BLTP2, BTD, C16orf46, C1QA, C1QB, C1QC, C1R, C1RL, C1S, C2, C3, C4A, C4B, C4BPA, C4BPB, C5, C6, C7, C8A, C8B, C8G, C9, CA1, CA3, CAMP, CAP1, CAPG, CAT, CD14, CD163, CD248, CD44, CD59, CD5L, CDC5L, CDH5, CFB, CFD, CFH, CFHR1, CFHR2, CFHR3, CFI, CFL1, CFP, CHAD, CHI3L1, CILP, CKM, CLEC3B, CLU, CNDP1, CNDP2, COL1A1, COL1A2, COL5A1, COL6A1, COL6A3, COMP, CORO1A, CP, CPB2, CPN1, CPN2, CRISP3, CRP, CRTAC1, CST3, CTSG, DCN, DPYSL2, ECM1, EFEMP1, ELANE, ENO1, F10, F11, F12, F13B, F2, F9, FABP1, FABP3, FABP4, FABP5, FBLN1, FBP1, FCGBP, FCGR3A, FCN2, FCN3, FETUB, FGA, FGB, FGFBP2, FGG, FHL1, FLNA, FN1, FTO, GAPDH, GC, GCA, GOLGA4, GP1BA, GPD1, GPI, GPLD1, GPX1, GPX3, GSN, GSTP1, H1-5, H3C15, H4C1, HABP2, HAPLN1, HBA1, HBB, HBD, HGFAC, HP, HPR, HPX, HRG, HSPB1, HSPB6, HSPG2, HTRA1, IDH1, IGF2, IGFALS, IGFBP4, IGFBP6, IGL, IGLL1, ISLR, ITIH1, ITIH2, ITIH3, ITIH4, JCHAIN, JUP, KCTD12, KIAA1958, KLKB1, KNG1, KRTAP1-5, KRTAP11-1, KRTAP13-1, KRTAP20-2, KRTAP3-2, KRTAP3-3, KRTAP4-2, KRTAP4-4, KRTAP4-8, LBP, LCN2, LCP1, LDHA, LDHB, LGALS1, LGALS3, LGALS3BP, LOC102724971, LPA, LRG1, LTA4H, LTF, LUM, LYZ, MARCO, MB, MBL2, MDH1, MMP1, MMP2, MMP3, MMP9, MNDA, MPO, MYOC, ORM1, ORM2, PCOLCE, PEBP1, PEPD, PFN1, PGD, PGK1, PGLYRP2, PGM1, PIGR, PIKFYVE, PKM, PLG, PLIN1, PLIN4, PLTP, PLXDC2, PON1, POSTN, PPIA, PRDX1, PRDX2, PRDX5, PRDX6, PRG4, PRKAR1B, PROCR, PROS1, PROZ, PRTN3, PTGDS, PZP, QSOX1, RBP4, RNASE1, S100A11, S100A12, S100A3, S100A4, S100A6, S100A8, S100A9, S100P, SAA1, SAA2, SAA4, SELENBP1, SELENOP, SERPINA1, SERPINA10, SERPINA3, SERPINA4, SERPINA6, SERPINA7, SERPINB1, SERPINC1, SERPIND1, SERPINF1, SERPINF2, SERPING1, SH3BGRL3, SHBG, SLC4A1, SOD3, SPARCL1, TAGLN2, TALDO1, TBX3, TF, TGFBI, THBS4, TIMP1, TKT, TLN1, TMSB10, TMSB4X, TNFAIP6, TOP2A, TPI1, TRIM17, TTR, TYMP, VASN, VCAN, VIM, VSIG4, VTN, YWHAZ

Column: 12014_2019_9243_MOESM1_ESM.xlsx-S2-Unnamed_4
Genes (319): A1BG, A2M, ABCC2, ABI3BP, ACAN, ACTB, ACTR3, AFM, AGT, AHSG, AK1, AKR1A1, ALDH1A1, ALDOA, AMBP, ANXA1, ANXA5, APCS, APOA1, APOA2, APOA4, APOB, APOC1, APOC2, APOC3, APOD, APOE, APOF, APOH, APOL1, APOM, APRT, ATAD2, ATRN, AZGP1, AZU1, B2M, BCHE, BLTP2, BTD, C16orf46, C1QA, C1QB, C1QC, C1R, C1RL, C1S, C2, C3, C4A, C4B, C4BPA, C4BPB, C5, C6, C7, C8A, C8B, C8G, C9, CA1, CA3, CAMP, CAP1, CAPG, CAT, CD14, CD163, CD248, CD44, CD59, CD5L, CDC5L, CDH5, CFB, CFD, CFH, CFHR1, CFHR2, CFHR3, CFI, CFL1, CFP, CHAD, CHI3L1, CILP, CKM, CLEC3B, CLU, CNDP1, CNDP2, COL1A1, COL1A2, COL5A1, COL6A1, COL6A3, COMP, CORO1A, CP, CPB2, CPN1, CPN2, CRISP3, CRP, CRTAC1, CST3, CTSG, DCN, DPYSL2, ECM1, EFEMP1, ELANE, ENO1, ENO3, F10, F11, F12, F13B, F2, F9, FABP1, FABP3, FABP4, FABP5, FBLN1, FBP1, FCGBP, FCGR3A, FCN2, FCN3, FETUB, FGA, FGB, FGFBP2, FGG, FHL1, FLNA, FN1, FTO, GAPDH, GC, GCA, GMFG, GOLGA4, GP1BA, GPD1, GPI, GPLD1, GPX1, GPX3, GSN, GSTP1, H1-5, H3C1, H3C15, H4C1, HABP2, HAPLN1, HBA1, HBB, HBD, HGFAC, HP, HPR, HPX, HRG, HSPA8, HSPB1, HSPB6, HSPG2, HTRA1, IDH1, IGF2, IGFALS, IGFBP4, IGFBP6, IGL, IGLL1, IGLL5, ISLR, ITIH1, ITIH2, ITIH3, ITIH4, JCHAIN, JUP, KCTD12, KIAA1958, KLKB1, KNG1, KRTAP1-5, KRTAP11-1, KRTAP13-1, KRTAP20-2, KRTAP3-2, KRTAP3-3, KRTAP4-2, KRTAP4-4, KRTAP4-8, LBP, LCN2, LCP1, LDHA, LDHB, LGALS1, LGALS3, LGALS3BP, LOC102724971, LPA, LRG1, LTA4H, LTF, LUM, LYZ, MARCO, MB, MBL2, MDH1, MMP1, MMP2, MMP3, MMP9, MNDA, MPO, MSN, MYOC, ORM1, ORM2, PCOLCE, PEBP1, PEPD, PFN1, PGAM1, PGD, PGK1, PGLYRP2, PGM1, PIGR, PIKFYVE, PKM, PLG, PLIN1, PLIN4, PLTP, PLXDC2, PON1, PPIA, PRDX1, PRDX2, PRDX5, PRDX6, PRG4, PRKAR1B, PROCR, PROS1, PROZ, PRTN3, PTGDS, PZP, QSOX1, RBP4, RNASE1, S100A11, S100A12, S100A3, S100A4, S100A6, S100A8, S100A9, S100P, SAA1, SAA2, SAA4, SELENBP1, SELENOP, SERPINA1, SERPINA10, SERPINA3, SERPINA4, SERPINA6, SERPINA7, SERPINB1, SERPINC1, SERPIND1, SERPINF1, SERPINF2, SERPING1, SH3BGRL3, SHBG, SLC4A1, SOD3, SPARCL1, TAGLN2, TALDO1, TBX3, TF, TGFBI, THBS4, TIMP1, TKT, TLN1, TMSB10, TMSB4X, TNFAIP6, TNXB, TOP2A, TPI1, TPM3, TRIM17, TTR, TUBA1B, TYMP, VASN, VCAN, VIM, VSIG4, VTN, YWHAH, YWHAZ

Column: 12014_2019_9243_MOESM1_ESM.xlsx-S3-Unnamed_5
Genes (41): ANXA1, APOA1, APOA2, APOC3, ATP2A3, BPI, C1QA, C3, CCSER2, COL1A1, COL1A2, COL22A1, COL2A1, COL3A1, COL4A1, EDA, EMID1, FAM174C, FGA, FGB, FGG, GLDN, GYPA, H1-5, HCLS1, HNRNPA2B1, KDM6B, LSP1, MMP3, PLG, PLP2, PRG4, RIOK2, RPL31, SAA1, SAA2, SERPINF2, SYNE2, TAGLN2, TTR, VIM

Column: 12014_2019_9243_MOESM1_ESM.xlsx-S4-Unnamed_2
Genes (128): A2M, ABI3BP, ACAN, ACTN4, ALDOA, AMBP, ANXA1, ANXA5, APOA1, APOB, APOC1, APOF, APOH, APOL1, APOM, AZGP1, B2M, BCHE, BTD, C4B, C4BPA, C4BPB, C5, C6, CA1, CD163, CD59, CD5L, CFD, CFH, CILP, CKM, CLEC3B, COL5A1, COL6A3, COMP, CPN1, CPN2, CRTAC1, CST3, DCN, DEFA3, EEF1A1, ENO1, FABP4, FBLN1, FCN3, FLNA, FTO, GPLD1, GPX3, GSN, GSTP1, H4C1, HBA1, HBB, HPR, HPX, HRG, HSPA8, IGFALS, IGFBP6, IGLL1, ISLR, ITIH1, ITIH2, ITIH4, JCHAIN, KLKB1, LDHA, LDHB, LGALS3, LRG1, LUM, MB, MDH1, MMP3, MSN, ORM1, ORM2, PCOLCE, PFN1, PGAM1, PKM, PON1, POSTN, PPIA, PRDX1, PRDX2, PRDX5, PRG4, PROCR, PTGDS, PZP, QSOX1, RBP4, RNASE1, S100A4, S100A6, S100A8, S100A9, SAA4, SERPINA1, SERPINA3, SERPINA7, SERPIND1, SERPINF1, SERPING1, SH3BGRL3, SLC4A1, SOD3, SPARCL1, TAGLN2, TBX3, TF, THBS4, TKT, TLN1, TMSB4X, TPI1, TUBA1B, TUBB, VASN, VCAN, VIM, VSIG4, WASHC2C, YWHAZ

Column: 12014_2019_9243_MOESM1_ESM.xlsx-S5-Unnamed_2
Genes (18): APOB, B2M, C1R, C1S, C3, C4A, C4B, C4BPA, F12, FCGR3A, FN1, GDI2, IGLL1, KNG1, PGK1, POSTN, SHBG, SPARCL1

Column: 12014_2019_9243_MOESM1_ESM.xlsx-S9-Unnamed_1; 12014_2019_Article_9243.nxml--Gene_name
Genes (8): ANXA1, C4A, COL1A1, COL3A1, EMID1, FGA, FGB, GLDN

Column: 12014_2019_Article_9243.nxml--Protein_name
Caption: predicted to have antimicrobial activity with an SVM score of 0.8 or higher (Table **5**)  Complete list of all predicted AMPs in IA SFC4AFGBANXA1FGACOL1A1EMID1GLDNCOL3A1
Genes (8): DEFA3, F12, FTO, GDI2, PGK1, SPARCL1, TBX3, WASHC2C
